Paper: PMC5999786
Gene lists read by software from the paper's tables and supplementary files (Rummagene). Names were converted to human gene symbols, whatever the organism studied; row order is not kept.

Column: fnins-12-00381.nxml--PARK_locus
Caption: Table **1**  Genes and loci associated with autosomal recessive (AR) or autosomal dominant (AD) ParkinsonismSNCAPARKINUnknownUCHL1PINK1DJ-1LRRK2ATP13A2GIGYF2HTRA2PLA2G6FBX07VPS35EIF4G1DNAJC6SYNJ1TMEM230CHCHD2GBA
Genes (16): HTRA2, FBXO7, ATP13A2, DNAJC13, DNAJC6, PRKN, EIF4G1, CHCHD2, PARK7, VPS35, PLA2G6, LRRK2, PINK1, GIGYF2, SYNJ1, UCHL1

Column: fnins-12-00381.nxml--Gene
Genes (17): SYNJ1, GIGYF2, PINK1, PARK7, LRRK2, UCHL1, CHCHD2, HTRA2, GBA1, EIF4G1, SNCA, DNAJC6, VPS35, ATP13A2, FBXO7, TMEM230, PLA2G6
